Paper: PMC13619074
Gene lists read by software from the paper's tables and supplementary files (Rummagene). Names were converted to human gene symbols, whatever the organism studied; row order is not kept.

Column: ART-78-2063-s004.xlsx-Sup_Table4-Sup_Table_4_List_of_variants_considered_as_candidate_drivers_of_clonal_hematopoiesis
Genes (73): KRAS, PDSS2, PTEN, EZH2, PHF6, EP300, ASXL2, IDH1, STAG2, ZRSR2, STAG1, SF3A1, SETD2, PRPF40B, PPM1D, IKZF1, CBL, FLT3, SUZ12, WT1, BRCC3, BCOR, SMC3, JAK2, KIT, ETV6, SETBP1, IKZF3, EED, NPM1, CBLB, SF3B1, BCORL1, GNB1, PTPN11, ASXL1, IDH2, IKZF2, U2AF1, SETDB1, GATA3, MPL, NF1, GATA2, GNAS, GNA13, KDM6A, CREBBP, CUX1, NRAS, KMT2A, GATA1, CSF1R, ETNK1, BRAF, U2AF2, LUC7L2, SMC1A, TET2, DNMT3A, CTCF, CSF3R, RUNX1, PRPF8, SF1, RAD21, JAK3, JAK1, TP53, CEBPA, PHIP, PDS5B, SRSF2
